Paper: PMC3789210
Source: Rummagene, which extracts columns of genes from supplementary tables. Genes are given as human symbols even where the study used another organism, and not in the table's order.

Column: bcj201346x3.xls-HumanAMLandAPL-Unnamed_2
Caption: Click here for additional data file
Genes (141): ADAMTS6, ADGRL2, ADGRL4, ALDH1L1, ALG11, ALMS1, ARID1A, ARID3B, ART3, ASB2, ASIC5, ASXL1, ATXN1, ATXN3, AVIL, BARD1, BTN2A2, C3, C3orf80, CBX4, CD163L1, CDK19, CHD2, CHRM2, CRP, CSMD1, CTTNBP2, DAPK1, DMBT1, DNAH5, DNAH8, DNMT3A, DSCAM, EPHB2, ERBIN, EZH2, FAT1, FBN2, FBXO40, FGF8, FLNB, FLT3, FRMD3, FSTL4, GAD2, GARIN6, GATA2, GATA5, GLP1R, GPRIN1, GRIN2A, HAX1, HTR3D, IDH1, IDH2, IFI35, IL2RG, INTS6L, IPO4, IRF2BPL, ITGB2, ITGB5, JAK2, KCNG1, KCNH1, KCNMB4, KDM6A, KIAA0319, KRAS, KRT13, LAMB4, LRRC66, MAGEC1, MAP10, MARCO, MCAM, MEAF6, MICAL2, MYO15A, NCAPD3, NFE2, NHS, NIP7, NOC3L, NPM1, ODF1, OR4C16, OR51V1, PAPPA, PCDHA13, PDE1B, PEX11B, PHF6, PKD2L1, PLEKHA7, PLEKHG4B, PLG, PLK4, POC5, PPRC1, PRDM8, PRG4, PTN, PTPN11, REV3L, RTN4RL1, RUNX1, RXFP3, RXFP4, SCN5A, SDK1, SLC29A3, SLC2A4, SLC44A5, SLCO6A1, SMC3, SMG1, SP6, SPATA13, SPATA3, SPRED2, SPRR3, TAF4B, TBX15, TCERG1, TCERG1L, TET2, THOC1, TMPRSS13, TRPC6, TRPM3, TRPV2, TTC28, TTN, USP2, USP9X, WNK2, WT1, ZNF441, ZNF714, ZSCAN29

Column: bcj201346x4.xls-Sheet2-Gene
Caption: Click here for additional data file
Genes (59): ARFGEF3, ASXL1, ATP10B, ATXN3, BCOR, BRINP3, BSN, CALR, CEBPA, CHD4, COL7A1, CSMD1, CTCF, DDR2, DDX41, DNAH9, DNMT3A, DOCK2, ELOA2, EZH2, FLT3, GATA2, GBP4, GIGYF2, GJB3, GRIK2, IDH1, IDH2, KDM3B, KDR, KIT, KRAS, KRT13, MTUS2, MUC16, NRAS, PCDHA13, PHACTR1, PHF6, PLCE1, PTPN11, RAD21, REV3L, RUNX1, SCN1A, SMC1A, SMC3, SMG1, SPEN, STAG2, SUZ12, TBX15, TCERG1L, TET2, TLCD3B, TP53, TTN, U2AF1, WT1

Column: bcj201346x5.xls-Sheet1-Gene
Caption: Click here for additional data file
Genes (191): ABTB1, ADAM11, ADGRG4, ALMS1, APOB, ARAP2, ARFGEF3, ARID1A, ASXL1, ATP10B, ATP2A2, ATXN3, AVIL, BCOR, BICRAL, BMPER, BRINP3, BRWD3, BSN, C3, CACNA1B, CACNA1E, CACNA2D3, CADM2, CADPS, CALR, CBFB, CBL, CD74, CEBPA, CECR2, CHD4, CLEC18B, CMYA5, CNTN5, CNTNAP4, COL12A1, COL7A1, CRISPLD1, CROCC, CSMD1, CSMD3, CTCF, CUL1, DCHS2, DCLK1, DDR2, DDX41, DIS3, DLC1, DNAH5, DNAH9, DNMT3A, DOCK2, DSCAM, DST, E2F8, EED, EGFR, ELOA2, EPPK1, ETV6, EZH2, FAT1, FCGBP, FLG, FLT3, FRYL, GALNT18, GATA2, GBP4, GIGYF2, GJB3, GPRC6A, GRID1, GRIK2, GRIK4, GRM3, GRM8, GSTK1, HECW1, HNRNPK, IDH1, IDH2, IKZF1, ILDR1, IQCN, JAK2, KCNA4, KCNK13, KCNU1, KDM3B, KDM6A, KDR, KIAA1217, KIF2B, KIT, KRAS, KRT13, LAMA5, LIAT1, MAP2, MED12, MEFV, MICAL2, MTA2, MTMR8, MTUS2, MUC16, MUC5B, NF1, NLRP8, NMUR2, NR2E1, NRAS, NRXN3, OR11H12, OR13H1, P2RY2, PCDHA13, PCDHA8, PDCD2L, PHACTR1, PHF6, PHIP, PKD1L2, PKD2L1, PKHD1L1, PLCE1, PLEKHH1, PPP1R3A, PRAMEF2, PRPF8, PSME4, PTPN11, PTPRT, R3HCC1L, RAD21, RBBP4, REV3L, RIMS1, RIPOR1, RNF213, RTN4RL1, RUNX1, RYR3, SAXO2, SCAF8, SCN1A, SDK1, SEMA3A, SEMA4A, SETBP1, SF3B1, SI, SLC24A3, SMC1A, SMC3, SMG1, SORCS3, SPEN, STAG2, STRIP2, STRN, STT3B, SUZ12, TBX15, TCEAL6, TCERG1L, TET1, TET2, THRAP3, TLCD3B, TMPRSS13, TNC, TOP3B, TP53, TRPM3, TRPM8, TTBK1, TTN, TUBA3C, U2AF1, UNC5B, USP9X, WAC, WT1, ZBTB33, ZC3H18, ZFHX4, ZNF687
